Source: Rummagene, which extracts columns of genes from supplementary tables. Genes are given as human symbols even where the study used another organism, and not in the table's order.

Genes (12): CD209, CCR5, HLA-DPB1, TLR4, CD80, CXCR4, CD163, MRC1, CD86, CD4, CD14, CD68
Column: main.nxml--Markers
Caption: Besides ontogenic heterogeneity, placental macrophages change their phenotype with gestational age (**Table 1**)  Phenotype of placental macrophages during gestationCD1CD4CD11cCD14CD16CD68CD80CD86CD163CD206CD209CCR5CR3CXCR4HLA-DQHLA-DPHLA-DRTLR-2TLR-4

Paper: PMC7568513
